Paper: PMC7664154
Source: Rummagene, which extracts columns of genes from supplementary tables. Genes are given as human symbols even where the study used another organism, and not in the table's order.

Column: fvl-15-577.nxml-Table_1-Gene_name
Caption: 332 proteins, we found ten such proteins that also interact with the DE lncRNAs (**Table 2**)  SARS-CoV-2 interactor host proteins and associated interacting long non-coding RNAsAKAP8LEXOSC5GDF15HECTD1LARP4BLARP7MIPOL1UPF1MOV10PRKAR2A
Genes (6): YWHAG, KYNU, MALL, ADAR, TLR2, EDN1

Column: fvl-15-577.nxml-Table_2-Gene_name
Genes (10): PRKAR2A, AKAP8L, LARP4B, LARP7, MIPOL1, GDF15, MOV10, UPF1, EXOSC5, HECTD1
